Paper: PMC12215121
Gene lists read by software from the paper's tables and supplementary files (Rummagene). Names were converted to human gene symbols, whatever the organism studied; row order is not kept.

Column: rmdopen-11-3-s001.pdf-0-Gene_Name
Genes (11): CCL2 PER1 CRY1 ACAN ACTB ADAMTS1 SOX9 ADAMTS3 NFIL3 POSTN NPAS2

Column: rmdopen-11-3-s001.pdf-7-Unnamed_0; rmdopen-11-3-s001.pdf-7-Unnamed_1
Genes (17): NR1D1 PER2 DBP NR1D2 CRY1 PER3 CLOCK TEF RORC CIART BMAL1 RORA HLF NFIL3 NPAS2 PER1 USP2
